Paper: PMC7417788 (part 7 of 7)
Source: Rummagene, which extracts columns of genes from supplementary tables. Genes are given as human symbols even where the study used another organism, and not in the table's order.

Column: 13238_2020_762_MOESM2_ESM.xls-Supplementary_Table_14B-Unnamed_1
Caption: Supplementary material 2 (XLS 3266 kb)
Genes (911): PUM2, KLF12, PCBP1, PRKAA1, SH2D1B, CDK2AP1, ARF1, NEU1, ZNF33B, UQCR10, CLIP4, WDR11, BSG, NUDT7, C12orf57, CLEC7A, ZNF185, BTK, SAT1, TMEM170B, TALDO1, PPDPF, HNRNPF, DDX39A, TTC3, MAP3K7CL, MAFF, IER5, DPH3, IFNGR1, PHLDA2, PNRC1, HSD17B11, FAM120A, PCBP2, LUC7L3, FYN, BBLN, PADI4, HEXIM1, DDX60, LAT2, SPG21, LGALS1, CHMP2A, COX6C, TC2N, H1-0, NXT1, HACD4, WASHC4, UBC, TUBB2A, SPRED1, TNFAIP8, ATP6V1A, DPEP2, CAMK1D, NFKBIB, GRB2, TM9SF2, SDCBP, ELOB, ZBTB44, NHSL2, MPIG6B, TSPYL2, RNASE2, ERAP2, KLHL15, NT5C3A, SOCS3, UBLCP1, RASSF3, CCL4, TUBB1, CCNDBP1, H1-2, STXBP3, DNAJA1, IFI27L2, CTSS, JUNB, ADNP, BHLHE40, CSF1R, LTA4H, SMAP2, TNKS2, LAP3, MRPL41, HCFC1R1, ELK4, TMX4, HBB, TBL1XR1, POLR2L, MRPL55, CNIH1, ZBTB10, SCAF11, MRFAP1L1, XPO1, GYG1, ZFR, KLF3, PF4V1, ATP5MC1, BST2, LYPLA1, KMT2A, NCOA3, SLC3A2, PRDX1, CX3CR1, GLIPR2, BAX, OGFRL1, PLK2, KPNA4, PLXDC2, BTG2, ANXA2, KCNK6, GSTM1, MEF2C, ID2, RRP12, PLK3, TM6SF1, RNF144B, ACTR2, NDUFA11, AURKAIP1, HIBADH, IFRD1, PPP1R15B, TMEM176B, RGCC, CYBB, ALDH9A1, SNRNP40, NDUFC2, CFL1, ZNF804A, GNB4, TCF7, CD37, NR4A2, SNX18, PSMB6, NOTCH2, WARS1, MPP7, UTRN, TAOK1, ATP5MF, XRN2, PRKAR1A, MEAF6, AKT3, HCAR3, ATP2B4, ELOVL5, PRR7, RBBP6, SRSF8, SLC12A9, CANX, STK38, HLA-A, SOS2, NDUFA6, NXF1, HK3, ARHGAP9, ROMO1, TTC39C, FAM120B, TES, AKIRIN2, ZKSCAN1, GGACT, PDP1, GIMAP6, COX6B1, VEZF1, NCOA4, AKAP19, SERTAD1, HMOX1, NFKBIA, ATP5MK, MFSD1, NPM1, ZNF770, ACBD3, TCN2, SSR1, EPS15, S100A4, MRPL33, STAT1, TMED9, GIMAP2, CD9, CHMP1B, HHEX, PF4, CLK1, G0S2, VAMP5, HLA-DQA1, GRAP2, PSMB10, MZT2A, ATOX1, COPB1, SLC16A3, GRINA, GADD45B, PLD3, RGS1, LMBRD1, SCAND1, MYLIP, PET100, ISCA2, CENPC, ARHGDIA, TBC1D8, PEX11B, PLEKHG2, SP1, VCP, TCIRG1, GCH1, IGFBP7, IFITM2, SNX2, ATP5IF1, MIDN, TYMP, SRA1, PALLD, KCNMA1, EGR1, OGT, PLXNC1, MX2, PDK4, CALM1, MVP, SIRAL2, TMEM123, SLFN5, SRSF2, KLF6, TNF, BIRC6, GSDMD, IRF4, GZMK, COX7B, PTBP3, LSM7, EAF1, PJA2, PPP6C, MEPCE, TP53INP2, POMP, EIF5A, SARAF, USP9X, NCF4, NDUFB4, SEPTIN6, SEM1, H2AJ, KLRB1, EMC6, EMP3, DNTTIP2, CES1, SMAD4, STX10, CAPZA2, LEF1, RYBP, MXD1, DDX17, PTPRC, HIPK3, WDR74, RBM8A, MID1IP1, FCGR3A, KLF10, MPEG1, TMEM14C, MYL6, MYC, EVL, MTMR11, SQSTM1, SNX5, PSMA5, RAN, NFKBIE, SLIRP, TAPBP, TGFBR2, TRA2B, LIAT1, ACTL6A, CYTIP, ATP5MJ, TTC14, PDXK, MAP3K1, CLEC4A, TCF7L2, HCST, HLA-DPA1, EDF1, NUP50, MT1E, TMEM107, PRDX5, PTER, DUSP11, DDX3Y, HBP1, RNF146, CCL4L2, FBXL3, CWC25, GBP5, CTSD, HSPA5, CXCL3, LACTB, CAPZA1, SRP9, NDUFB7, PPIF, TPPP3, SESN3, CAVIN2, IFITM3, PARP4, ZFP36L1, RAB31, SMARCD3, TMEM205, LYRM7, PLP2, TRIM69, ZFAND5, CCL3L1, DYSF, CCR1, UQCRQ, CEBPD, CHCHD2, NDUFA13, TSPO, HYCC1, XRCC5, PPIP5K2, RTN1, PTCH2, COX8A, MAT2A, SPG11, NCOA2, KCTD12, RETN, NEK7, ZNF706, UBE2J1, FGL2, CD53, DPYSL2, ZC2HC1A, TGFBI, GIMAP5, CNOT7, UBE2D3, MLLT11, RAB5B, FLOT1, RIPK2, STK38L, PURA, SOD2, RBM4B, SLC33A1, NAMPT, ENO1, PABPC1, TIMM8B, UBE2D1, NDUFS6, FOXP1, TUBA1C, RAB2A, ARL5A, SULT1A1, HNRNPU, CSRNP1, FCER2, WAC, COPS9, ZFP36L2, FUS, DDX21, ARPC5, UBB, CSDE1, FCGRT, ARL4C, LNPEP, LDLR, CALM2, GPRIN3, GMFG, MEF2D, SNAP23, SERBP1, SAT2, LAMTOR4, PKM, NDUFA1, PNP, PPP1R10, YPEL5, TSNAX, IER3, NFE2L2, TUBB, RBM39, PER1, RABAC1, MAP3K8, ACSL4, SNF8, TUBB4B, HIGD2A, PFDN6, PDCD4, OSBPL8, ZNF91, CD4, EIF4H, TMCC3, HDIP1, HNRNPA2B1, DAPK1, RBL2, SERTAD3, RNF181, PSMB8, PARVG, DYRK2, SAMHD1, CLU, TPM3, ETS1, SACM1L, G3BP1, EEF1G, NOP10, FLI1, PYCARD, RHOB, AFTPH, CTSA, STMN1, KLF4, HSD17B10, EREG, PATL2, MGAT1, AQR, AGTRAP, HCK, ZBTB18, IFIT1, TMEM176A, ANP32B, TAP1, POU2F2, UBL5, RAP1A, PLEK, RPH3A, SYPL1, PSME2, AKAP11, TRIB1, CAMK4, GNAQ, STX7, ATF5, CCDC59, GRK3, TASOR, IREB2, LAMTOR2, LYN, NICOL1, MGST3, CLTB, PPP1R15A, ASGR1, CEPT1, RGS18, RAB5IF, IVNS1ABP, EIF2S3, TRAF3IP3, CD93, NLRC4, ADAM10, LTB, WNK1, FPR2, ANXA1, ARL14EP, TIPE2, ARPP19, DLD, NFKBIZ, NDUFB1, IRAK3, GAPT, SH3BGRL2, FAM110A, POLR2B, ARL5B, PSMB3, CRTAP, PPP1CC, CCSAP, TMBIM4, GMFB, LOC102724594, MARCHF1, PSMB9, NDUFS5, TMBIM6, AP1S2, HLA-DQA2, RAC2, L1TD1, SH2B3, SERPINA1, PCNX1, ATP6V0B, C3AR1, MYDGF, JUND, TRIM56, VSIR, IPMK, CHST2, EVI2A, NAP1L1, ANKRD44, FAM107B, MT2A, CASP3, DEGS1, BUB3, MS4A7, CLIC1, LSM6, ANXA2R, NDUFAF8, PTP4A2, GBP1, CXCL8, PNPLA2, CYBA, MARCHF7, AFF4, RBM12, CPVL, TRAPPC6B, PMAIP1, S100A9, EIF1, EEF1A1, LSP1, JUN, IL7R, PHACTR1, AHNAK, MRPL51, CCNI, DDT, THAP2, ENY2, UCP2, PRKACB, F13A1, PSME1, CARD16, RNF187, PLAUR, JMJD6, PIAS1, HCAR2, TMEM154, NDUFA2, TNFRSF8, ERBIN, RHOQ, CCNL1, TNFAIP2, SPN, GIMAP4, PARK7, FERMT3, CYCS, SELENOW, EVI2B, MEFV, MRPL23, TMT1A, STUB1, PABPN1, ADD3, ARID1A, GNG11, FOS, ATP6V1F, PRPF8, DCAF7, SPINT2, DYNLT1, TUBA1A, SRSF7, CAPG, CBR4, DAD1, UBE2R2, ADM, LIPA, ARHGEF3, EIF3M, C5AR2, CCR7, TOP2B, HNRNPH2, SERINC1, GPR65, CD52, UQCR11, MCEMP1, MTSS1, RELB, TLR8, B3GNT2, ATP5PF, CYSLTR1, CD63, TAB2, UPP1, SUMO2, TMEM106B, PRELID1, UBL3, POLR2G, LPXN, LGALS2, TLR4, ID1, PRKDC, EIF3E, GRPEL1, MRPL52, GPR34, RAC1, GATD3, NDUFB9, RNF149, SATB1, PHF3, ARHGDIB, HLA-DQB1, CD180, PDE4B, CELF2, JAK1, NBPF10, DUSP6, SORL1, TOP1, TNFRSF14, OTUD1, DUSP1, CFD, MYL9, SETX, ICAM1, CST3, TMSB10, NFATC3, UBE2L6, DCK, NONO, DUSP2, ZNF207, SLF2, FCMR, CFP, BLOC1S1, SMAD2, FAM32A, POLR1F, PPP1CB, TRIR, TXN, ATF3, CD83, CPNE3, FKBP8, COPA, MRPL50, SNRPD2, KIF9, SRSF3, APOBEC3A, PIK3AP1, GRN, COXFA4, DRC8, SH2D3C, ARF4, EIF4B, STAT3, CDKN1A, KLF2, MZT2B, NAAA, PTX3, CDC42SE2, WIPF1, LSM14A, SLC25A33, SF3B5, GLA, EEF2, TIAM1, EIF4A3, COX5B, COX6A1, RABGAP1L, BLVRB, SELENOH, STXBP2, LRPAP1, CYRIA, MSRB1, SBDS, ZNF24, ACTB, PCF11, NFIL3, LAMTOR3, GALNT1, GCA, ARL4A, MAT2B, RBBP4, CNEP1R1, ATP5PD, CXCR4, RBKS, S1PR1, FCN1, HLA-B, COPE, CALM3, EIF5, LDHB, SRPK2, PTP4A1, HLA-C, ANAPC11, ITGA4, CELF1, QKI, NANS, PTEN, ELOC, CD302, GBP2, DDIT3, CHD2, IRF1, ATM, SAP18, EEIG2, FCGR1A, APRT, NIBAN2, NDUFB2, TIPARP, IGSF6, TP53, TMA7, ZFP36, CD14, RBM6, TBC1D10A, PPFIA4, DICER1, RAB24, CXCL2, WAPL, CLEC2B, NDUFA3, SLC35B2, IFI16, ANKRD28, TNFAIP6, DNAJC15, ATF4, IER2, RAP1B, ATP2B1, SPI1, USP15, CCNG1, TNFAIP3, CKAP5, UBA3, FNTA, CLNS1A, ADSS2, NAA38, GNB2, GIMAP1, ZBTB38, NCF1, COQ7, SIGLEC14, ZNF217, ZNF148, SERINC3, FAM117B, H4C3, ATP5F1E, EFCAB14, MAP1LC3B, TRIM58, PPBP, PRKCB, CREB1, ITGB2, ATP5ME, FOLR3, CD48, GABARAPL1, DOCK11, MT1F, MCL1, PRDX3, YME1L1, SHKBP1, ZFAND6, ZNF652, IFI35, IL1B, HADHB, SLC5A3, CNOT6L, SRSF5, GDI2, LRPPRC, S100A6, ATP5MG, ITPRIP, CARD19, CDK11A, VPS35, ZFAND1, PLD4, COX7C, FOSB, COX7A2, NHLRC3, S100A8, PWP2, KRAS, CLTC, TLR1, PPP1R2, PSENEN, CCL3, ANPEP, NUFIP2, HERPUD1, CRLF3, SGK3, PSMG2, CCR2

Column: 13238_2020_762_MOESM2_ESM.xls-Supplementary_Table_14C-Unnamed_1
Caption: Supplementary material 2 (XLS 3266 kb)
Genes (898): STAT3, OGT, WAS, CALM1, NUAK2, NFIL3, TRAPPC11, KRT10, GCA, CCNL1, C14orf119, LAT, TGFBR1, BORCS7, NXF1, DYNLL1, EVL, LUC7L3, H2AC19, ATP5PF, PMAIP1, POLR2B, GZMK, PPBP, ACTL6A, RBBP4, FCAR, UHMK1, ARF4, SPN, KLF6, TIPE2, RTN1, ZFAND5, CYP2S1, ETV3, SFPQ, STX11, TRA2A, TUBA1A, WASHC1, KLRB1, PARP1, TUBB4B, CIRBP, FKBP5, FCGR3B, SRGN, MCL1, DUSP1, RAN, FGL2, SQLE, PRF1, GZMH, EIF4A3, CYTIP, SAT1, PATL2, CD63, JUN, ZNF331, TMSB4X, RNF138, TESPA1, TAMALIN, AFF4, MAP1LC3B, NAA10, H2AZ2, EMP3, NCF1, MARVELD1, PPIG, BUB3, LETM2, DDX28, NFATC2, PTPRCAP, KPNA6, SOX4, IER3, CD7, NLRC4, NFATC3, HLA-DPA1, ZNF652, NBPF26, PPP1R17, SLC46A2, AMD1, IKZF3, SAMHD1, CAPG, AKAP11, UBXN1, BCAT1, RNF139, SNRPN, KLF10, DCAF7, SRSF7, IL7R, SRSF5, IRF8, EIF1AY, CRIP1, JMJD1C, JUNB, SLC7A7, ARL4A, MT1X, BST2, MAP3K1, PLAUR, SF3B3, TPM3, SNX3, MED4, FCGR1A, FLT3LG, NR4A3, COX7C, EPC1, UBL5, DLD, HLA-DRB1, WDR74, RNF149, FRG1, RYBP, EIF3K, SP1, MT1G, SAXO6, TGIF1, FOSL1, SLC3A2, BCL2A1, JOSD1, SERTAD1, RILPL2, FN1, TASL, DYNLT1, HNRNPA2B1, ERLIN2, CARD16, HPS6, GIMAP2, CWC25, TSC22D2, PSMA1, PTGS2, ZAP70, ZFP36L1, TMEM176B, LIME1, FOLR3, ARHGEF2, SEC62, SAMSN1, GNLY, MRFAP1L1, CLMN, BIN1, SPCS2, COPA, NHLRC3, IFI6, SND1, CD69, SF3A1, TXNDC11, ZFC3H1, TSPYL2, AP2A1, MICAL1, TMEM176A, SGK1, SOCS1, KLHL15, UBE2I, OLFM1, ATIC, PIGA, ETS1, NBPF12, PTP4A3, TMEM175, NR4A2, ATP6V0E1, DPF2, KCTD12, DARS1, TBC1D10C, HNRNPU, DPYD, ANKRD44, RAB32, H1-2, NFKBIA, HBP1, FXYD5, RETN, TXN, CD37, TM9SF2, GORASP2, DUSP5, VASH1, TBL1XR1, KDM6B, HBA2, GIMAP1, ELOC, SNX1, LDLR, ATF3, SPOCK2, TAGLN2, CD2, FCMR, PTGDR2, NOCT, PDE4B, C12orf75, MAD1L1, PDCD4, PCF11, MED29, CENPT, ABT1, PKN1, KLF4, TMEM107, PPP1R15A, CHST2, PRPF8, EIF4B, BTG1, CCT8, BATF3, IFFO2, IFITM3, RBBP6, MYLIP, IFI35, GATD3, ETF1, LACTB, CHD2, PABPC1, MAN2B1, IRGQ, CDC42, GRB2, GADD45G, TBC1D8, UPP1, CRLF3, UBC, ANXA2R, CYP51A1, HNRNPA0, MAP3K7CL, SH2D2A, BTG3, EEF2, FBXL5, TMEM258, LYL1, PNRC1, PTPRC, CD74, GZF1, ATL3, PRKDC, HNRNPAB, TASOR, SIDT2, SPTAN1, NRIP3, ANPEP, EEF1A1, EIF1, ADA2, TNFAIP8, RASGEF1B, NUP107, H4C3, VCAN, SHTN1, SPSB3, CFAP20, APEX1, SGF29, PTP4A1, RHOC, GDI2, SEPTIN1, LRRFIP2, SOCS3, PLEK, RTL8A, LIPA, CYBA, NFKBIB, SDHD, NFKBIE, DDX21, RABGAP1L, IDI1, TAGLN, UCP2, MAFF, RRP12, ADAP2, TRAF3IP3, ST13, BCAS2, VAMP5, TSTD1, SBDS, TGFBI, TSC22D3, LMNA, RSRC2, DUSP11, ADHFE1, PPP1R15B, IL1B, SLFN5, TMEM50A, GZMM, JMJD6, HDAC9, LYZ, MAP3K8, TSNAX, PTEN, ETS2, JUND, CYCS, SLC5A3, GPI, TIPARP, FCER2, MAT2B, HSPA5, PRMT2, LSP1, PEX11B, PABPN1, DDX17, ATP6V0B, BTK, COX7A2, CDC50A, MS4A7, DDT, CRISPLD2, PLK3, HDIP1, CTSW, FPR2, TNFRSF1A, ID1, GRK2, COQ7, LNPEP, EMB, EPS8, NFKBIZ, THAP2, THOC3, DAPK1, DNTTIP2, ZNF217, UBN1, EIF3D, PFKL, IFRD1, ARAP1, DDX3X, RAB2A, IER2, ENY2, CCL5, HERPUD1, ZFR, RGS2, UTS2, STK17B, COMMD3, TLR8, GNG5, KDM5D, MTSS1, NQO2, YWHAH, PPP1R10, GAPDH, CLEC2B, IMPDH2, MYO1G, APOBEC3A, TMBIM4, U2AF1L4, PTPN6, BHLHE40, YME1L1, SOD2, SPTLC2, TPM4, NBEAL1, H1-10, FEM1C, OSM, FBL, FGR, CPVL, NDUFS2, KLF2, HLA-DRB5, UBE2J1, FYN, CD83, IRAK3, TBXAS1, NCKAP1L, MEF2D, PTP4A2, NOTCH2, CD3E, YWHAQ, FOS, LYPD2, SRPK2, DPYSL2, CCNI, ANXA1, MRPS18B, NRGN, B2M, UTP3, OGFRL1, TRAT1, KLRF1, BTG2, ISG15, HLA-C, SKAP1, IL16, QKI, S1PR5, POMP, PRR7, PHACTR1, ITM2B, TRIB1, FUS, TWF1, NPM1, PIM3, PTS, ITM2A, ERGIC3, SNRNP40, ARHGEF40, MGST3, GCH1, PF4V1, ARL5B, GAA, RAB5IF, RBM6, CLK1, BCLAF1, NXT1, GATA3, SERBP1, USP12, EEF1D, IDS, PSMG2, EREG, HBB, CD68, PLIN2, NDST2, DNAJB1, TMCC3, PRAM1, SETX, RNF144B, CHIC2, CSTF2T, MID1IP1, ARRB2, HHEX, BTBD19, COXFA4L3, CDKN1C, OTUD1, ACSL4, NACA, BID, ATP2B1, SNX2, SRA1, CRTAP, GABARAPL1, PCBP1, PUM2, PNPLA8, GNB4, TNF, BNIP3L, PIAS1, IL1RN, ZNF24, SLC7A5, NEU1, EOLA1, FLT3, C11orf98, EIF1B, PSMC1, HLA-G, TBC1D10A, G3BP1, GLMP, EMP1, MNDA, ZBTB10, LCK, RAB5A, RAB11FIP1, PARP4, CCDC59, GPR84, TOP2B, SLC19A2, NHSL2, POLR2L, EPSTI1, CALM2, NKG7, FAM3B, NDUFV1, HBA1, HNRNPH2, YWHAZ, RELB, PSME2, GASK1B, MYADM, DNAJA1, PHLDA2, SYTL1, CHMP4B, RGS1, STXBP3, RIPK2, LRPPRC, MPEG1, CSNK2B, SQSTM1, PPP1R2, FBXL3, PSMC2, DDIT3, DRC8, CCT3, WSB1, CDC42EP2, CCSAP, EIF5, GLG1, CCL3, TAGAP, CD93, AKIRIN1, TMEM11, CD3D, NCOA5, RAB1A, CHKA, CAVIN2, TIAM1, CAPZA1, KLRD1, ARHGEF3, COX19, NBPF14, B3GNT2, UBALD2, PRKCB, IGSF6, MARCHF1, RBM12, PDK4, PRKAR1A, PLAC8, RAP1B, NAF1, EGR1, PFDN6, NR4A1, RBM39, CUX1, AHNAK, GLA, ATP5MC2, CXCL2, COTL1, PHLDA1, LILRA6, SF3B5, NCOA4, ZNG1B, SNAI1, CCL3L1, CCNG1, ADM, SPI1, ABI3, SLC71A2, PNP, SMAP2, PDE6H, RNMT, TLR4, PPIF, IER5, LAMTOR5, RHOB, CSF1R, IFI30, STXBP2, SLC25A6, GRPEL1, EIF1AX, HMOX1, RPH3A, IFT57, DAD1, GIMAP6, CYRIA, GZMB, CCR2, AQR, SPAG9, RUNX1, LONRF1, CD247, FAM110A, IFIT1, COX6A1, LDHB, PPDPF, SEPTIN9, PHC2, LEF1, ZFP36, CST7, SELPLG, DNAJB9, CKAP5, BST1, FOSB, CYFIP2, SAMD3, CCNH, PF4, IFNGR1, SLC25A36, LMBRD1, AKR1B1, TRMT6, HSPA8, LGALS1, HLA-DQA2, IRF1, IL2RB, TMX4, CXCL8, ARPP19, EMG1, KYNU, ZFAND2A, EIF4E, GNG11, SNRPD2, SF3B2, ELK4, SPARC, NAMPT, CSF3R, H3-3B, MYL12A, PTGER2, PRDX3, S100A8, PSMB3, POLR1F, NT5C, ATP5MJ, NOP53, NINJ1, HBEGF, AKIRIN2, MAP4K1, DDB1, YPEL5, HCAR3, MAFG, TSFM, FNIP1, ZBTB44, NUP133, PRMT2IP, ZBTB43, EIF3L, CIMAP1C, THRAP3, UQCRC2, MCEMP1, TMEM170B, CCR7, SRM, GIMAP4, OSER1, TMPO, DUSP6, ID2, LEKR1, MYH9, KXD1, PPP1R8, SERTAD3, TMED5, RAB31, MOAP1, RBKS, BZW1, EIF4EBP2, ICAM1, HMGB1, ALDH2, CCS, NCOR2, BLOC1S6, METTL3, S1PR1, SH2D3C, IL10RA, SLC35B2, VCP, MAPK6, CES1, VMP1, HCAR2, LTB, SART3, TRIM69, SASH1, COX7B, ARF6, CCDC12, SRRM1, GPX4, IREB2, ZNF224, TSPAN14, RARS1, TRIR, GMFG, PLK2, NUFIP2, PRSS23, MED11, CALHM2, TRA2B, PTX3, VPS13C, NEURL1, CSTF1, MARCHF7, GNB2, G0S2, MAT2A, GZMA, UBE2D3, ODC1, WASHC4, NARS1, CD53, GIMAP7, HP, TRIM21, TPPP3, SRSF2, CHMP1B, TYMP, SNF8, SRSF8, CREB1, CAMK1D, SORL1, NEK7, IPMK, CSRNP1, PLIN3, SNRNP200, CLTC, BAX, SACM1L, FGFBP2, EIF5A, DPH3, TREM1, PRKACB, LGALS9, ACBD3, PER1, IMP3, SH2D1B, EEF1B2, MIDN, SYNE2, HES1, ABHD5, ATM, YBX3, LY6E, PRMT9, ARPC1B, MEAF6, GSTP1, PBXIP1, LAP3, CLK4, KIF9, CD4, UBE2S, CCDC71, ANXA5, RGCC, GADD45B, PDP1, NDUFA1, TP53INP2, THEMIS2, DUSP2, EAF1, ATF4, SLC25A33, PCED1B, PI4K2A, EEF1G, DDX5, PECAM1, CLEC2D, ATP6V1B2, ITGA4, TNFAIP3, S100A12, S100A9, ORAI3, TUBB2A, MLLT11, IL32, TOB1, ADRB2, LAPTM4A, CDKN1A, TMEM14C, TUBB, DEFA3, TBC1D14, PDE4DIP, BRK1, TBC1D7, HIPK3, SIAH2, CDC42SE2, KLF12, MYC, ATP5F1A, C12orf57, TP53, ANKRD28, KLHL18, SESN2, DCTN6, PLEKHG2

Column: 13238_2020_762_MOESM2_ESM.xls-Supplementary_Table_14D-Unnamed_1
Caption: Supplementary material 2 (XLS 3266 kb)
Genes (774): SLC35E2B, AKAP10, IER3, SLC75A1, GRINA, MMP17, NDUFB1, CTSL, ENO1, CD99, NRG1, IGFBP7, PLSCR1, EIF4G1, MFGE8, PATL2, ACADVL, RBKS, MRPS7, RUBCNL, CD79B, SNX29, FLOT2, CD151, GBP1, LSP1, MTCH1, PSMB6, TLE5, ANXA11, DPP7, CYTIP, CD52, HDLBP, SFTPD, PLAAT4, ACTN1, EMILIN2, SF3B2, MLKL, SCAMP2, EIF4E2, SMPDL3A, ARRB2, FGR, PSMD13, MX2, STAT6, NFKBIA, SULT1B1, NFKBIZ, JUNB, UQCRC1, CYBB, MBNL2, HSPA8, SYT17, YPEL5, GPRIN3, ECHS1, TSPO, OTUD1, KCNMA1, SNRNP200, PSMB7, RAB24, RNF213, SLC22A16, NAA38, RAB7A, CAPN2, PSMD7, EIF3H, CLEC4D, DIAPH1, DUSP5, GPR183, GSTM1, CALR, NT5C3A, MRPS34, EEF1A1, ARPC1B, MCL1, LRP10, CD14, CYP1B1, TBCA, SFMBT2, ARHGDIA, THRAP3, OTUB1, CTBS, NCOR1, CABP4, BCKDK, MXD1, SULT1A2, CDC37, PLEC, CTDSP2, GABARAPL1, RRP12, RNF126, LIPN, HHEX, RGCC, HLA-DRB5, TNIP1, JUND, MTMR11, FCGR3A, OGFR, LASP1, TGFB1, RGS19, CORO1A, TMEM63C, GPR137B, PLP2, CSGALNACT1, CYC1, BST1, TMEM176B, SNX18, EEF1B2, HNRNPDL, MX1, IQGAP1, SELL, PSMD8, RSAD2, PSME2, RNASE3, RPN1, GSDMD, PAK2, PSAP, SULT1A1, HM13, PRRC2C, TRPM4, APRT, ITGAM, HERC5, GAS7, TYMP, GABBR1, ROGDI, BLVRA, TMED9, RASSF2, ZFP36L1, SIRPA, PNN, EDF1, ALDH1A1, SNF8, VSIR, TSC22D4, VASP, TCF7L2, BTG3, HERC2, EGR1, GGACT, APOL4, CD63, FOSB, MLEC, FTH1, ADA2, CCL3, MICAL2, HLA-DMA, PLAAT3, SAT1, MPDU1, MTDH, SEL1L, RNPEP, CHST2, JTB, VSTM1, TALDO1, USP15, HSD17B10, CXCL8, NIN, RAC1, JUN, TUFM, VAMP8, SDHB, TOMM40, ANXA2, NOP10, GBP2, ARL4A, CPVL, LAMP1, HCST, SAMD4A, PSMB8, ACAP1, RBM3, PSME1, IFIT1, VMO1, SERPINA1, POLR2E, LRP1, WLS, CD9, CXCR4, AQP9, NEURL1, NAGPA, SNX1, PRKCD, GHITM, TTC7A, NELFCD, MS4A6A, MGAT1, DOCK8, CCR2, PRDX2, MAFB, FCN1, CTSB, VCP, CHMP2A, HES1, C1QB, OLR1, SH2D1B, ATP5F1B, SRGN, CDH23, TPT1, ITPA, ACAP2, LDHB, MAP3K11, SIGLEC14, NDUFB2, WASF2, ANXA5, MAFF, CTDSP1, PYGL, ROCK1, HIF1A, BANF1, CD55, PADI4, CNPY3, PNRC1, PTGS2, RGS2, CFD, MCEMP1, BCL2A1, PRRC2A, TMEM160, NR4A3, SNX17, TAGLN2, THBS1, AP1B1, NCF4, PPP2R1A, SMDT1, IFI44, WASHC2C, AHNAK, STING1, THEMIS2, F13A1, TMEM14C, ZFP36, SEPHS2, RHOC, NOP53, ICAM3, SDHC, MAP1LC3B, SLC43A2, RGS18, DNPEP, ARHGAP30, PSMB3, GANAB, ADK, ABCA1, PLA2G7, MYDGF, STXBP2, ARF1, IFI44L, CNDP2, PKM, FBL, GRN, NAPRT, RTF2, TCN2, ZFAND5, IL6R, ILK, TAP1, NHP2, GADD45G, BSG, SCPEP1, MS4A7, HDHD5, WDR74, LAMTOR1, NLRP1, CDKN1C, CYFIP1, MPEG1, DGKZ, FOS, FES, MYCBP2, CLEC4G, KLHDC3, NAMPT, GNPTG, HSPA1A, SPINT2, PLD4, CALM2, APOL6, FCGRT, HBEGF, DNAJC10, RALY, C1QC, ZNG1A, NUCB1, SERBP1, KLF2, CD33, RHOB, TUBB2A, GNB2, MSRB1, S100A12, IRF1, PPM1N, SAMHD1, SIRAL2, MARCKS, LRPAP1, HLA-DPA1, CEBPB, STAT1, ABCC3, LILRA6, MPHOSPH8, PTAFR, CLK1, MT1E, PPIB, IL17RA, TRADD, CYBC1, ITGAX, ATP5F1A, NQO2, HADHA, LIPA, UFC1, CX3CR1, EVL, LSM4, PGK1, ALOX5, ENSA, TBC1D14, MGST3, CXCL3, IFI6, PRDX5, BTG1, FKBP5, CHMP1B, MVP, ADA, NLRC5, IER2, LY6E, BIN2, ADGRE5, HLA-F, PLD3, NR4A2, VPS13C, LYRM4, IL1R2, BCL2L11, TWF2, SND1, CALML4, VPS51, EIF2AK2, CXCL2, ID2, TRIM7, ABRACL, HLA-DMB, SNX8, TRIB1, COMMD1, HCAR3, HCAR2, PSMB2, C5AR1, PHACTR1, SDF4, PRMT2, PPP4C, SORL1, SLC16A3, RILPL2, C12orf57, EEF2, IFITM1, CLEC4A, OAS1, RETN, EIF3L, PPDPF, MBOAT7, SURF1, BTG2, PRPF8, MAN2B1, GAPT, CPD, GAA, METTL9, PDXK, PRMT1, PSMB10, ZNF703, ARAP1, C1QA, TMEM176A, SDHA, PRR5, KNDC1, NAP1L1, LACTB, AIF1, LST1, EIF3D, ZNF331, THAP2, GRB2, CYB5R3, GPX4, FCER1G, COMMD9, FCGR3B, TAPBP, PRELID1, GBP5, EIF4H, ITGB2, PDIA6, H3-3B, AP2M1, CDC42EP1, SETBP1, PER1, DNTTIP1, RGS1, RESF1, NRGN, PARVB, PSMB9, GUCY1B1, SIGLEC10, HLA-DQA1, NSF, LGALS1, CMPK2, GADD45B, IGFBP6, GLT1D1, NRROS, LRRFIP1, USP18, EIF3I, MT1X, CES1, SMARCB1, YWHAB, STK17B, PSMA5, CD83, MTSS1, FBXW5, S100P, NDUFS5, UPK3A, PSENEN, AGPAT2, PSTPIP2, AMPD2, FLNA, CLU, LSM6, TNFAIP3, CD300A, XRCC6, FKBP8, CFL1, PTPN6, IFI27, HNRNPR, LMAN1, CTSA, CHURC1, TBC1D1, PF4, ZDHHC7, PHB1, KLHL15, DUSP1, INSIG1, ATP6V0D1, IL21R, PARVG, MYH9, RNF5, SHKBP1, DEF8, CKAP4, RSRP1, ARL5B, OASL, LYPD2, HMGN1, PTP4A1, TIMM8B, CTSH, G0S2, CAPG, SGK1, ZDHHC1, SOCS3, TRABD, SPTLC2, CD163, DDOST, XYLT1, ALDH2, RPN2, B3GNT2, UBB, NME4, PPBP, GNAS, CLIC1, PTCH2, MERTK, IGF2R, PTPN13, PIGP, VCAN, RAB1B, PDLIM2, IGFLR1, GBP4, HLA-E, LGALS9, HLA-A, CCT5, AURKAIP1, HNRNPA1, CHMP5, SIGLEC1, HCK, DDT, ARF3, NFAM1, LILRA4, CAPN1, MRAS, URM1, S100A9, ASGR2, TAMALIN, CALM3, LCP1, AUP1, TMEM107, AAMP, CSF3R, FLOT1, RAB5IF, MS4A4A, TACSTD2, GET3, EIF4B, CD37, ADM, FERMT3, GSN, FCER2, E2F4, OS9, CKB, ITGA5, OXA1L, APOL3, KLF6, ITLN1, ARF5, FMNL1, DGCR6L, HSP90AA1, AKAP13, ARHGEF1, IDH3B, CMTM3, DPH3, SLC1A5, APP, NR4A1, HMGN2, G6PD, UROD, MSN, LTBR, RNH1, HLA-DQA2, DUSP2, IL1B, P4HB, IL27RA, ZYX, POLR1F, PSMD2, CD300C, TMTC1, ATP6V1G1, H2AJ, TNFRSF1A, ADAM15, MFNG, EIF3F, EMP3, DCTN2, DDX11, ACP5, SIK1, LILRB3, LILRB1, STN1, KCTD12, RABGAP1L, VNN2, FPR1, CAPZB, GSTM4, NOTCH2, TNFAIP6, STAT3, NRIP3, MRPL23, PHLDA2, LGALS2, ATF3, TNFAIP2, PPP1CA, BCAS2, IFITM3, CLTC, NUDC, SEC13, PABPC4, HES4, ATP6V1B2, TLN1, CFP, MAF1, DPYD, APLP2, PXN, SIRPB2, BAX, PNPLA2, ERGIC3, MTMR14, UBE2L6, ELP5, NDUFA6, DBNL, BID, SIRPB1, FGL2, ISG15, H2AZ1, NCF2, FIBCD1, IGSF6, CDK5RAP3, LAP3, LMAN2, ADGRE3, GLIPR2, CLEC7A, DNAJC7, DEK, DYNC1H1, SLC27A3, TFRC, ARMH1, SULF2, FOLR3, LAT2, SON, CTSZ, GLG1, CCND3, LY96, KLF4, MAF, COQ7, ECE1, C1QBP, LPAR6, APOBR, PLAC8, CDKN1A, GSTK1, HLA-B, WASHC1, GTF2I, SPI1, TTC39C, IER5, LRRK2, GPR65, CCT7, ICAM4, SLC25A6, IMPDH1, CIITA, NFIL3, MYO1F, LILRB2, GIMAP7, TXN, ADAMTS2, EIF6, PLAUR, H2AC19, PLEKHO1, RNF187, NCF1, OCEL1, ATF6B, KDM6B, CLTA, CDK2AP1, CANX
